Source: Rummagene, which extracts columns of genes from supplementary tables. Genes are given as human symbols even where the study used another organism, and not in the table's order.

Genes (10): BLVRB, LOC112694756, LRP1, MGP, NME1-NME2, OMD, PRDX2, RNASE1, S100A8, TNC
Column: ijmsv18p2581.nxml--id
Caption: after dexamethasone treatment. In this cohort, the upregulation of 9 proteins and downregulation of 4**3**  The information table of significant difference protein between after and before treatment of corticosteroids (top 10 proteins)LRP1OMDRNASE1S100A8NMEPRDX2BLVRBAC093512.2MGPTNC

Genes (8): BLVRB, LRP1, MGP, OMD, PRDX2, RNASE1, S100A8, TNC
Column: ijmsv18p2581.nxml--Symbol

Paper: PMC8176188
